Paper: PMC9273207 (part 2 of 2)
Source: Rummagene, which extracts columns of genes from supplementary tables. Genes are given as human symbols even where the study used another organism, and not in the table's order.

Column: Table_1.xlsx-Supplementary_File_4-Supplemenatry_File_4_The_representativeness_of_DEGs_with_descending_order_by_random_forest_algorithm_and_top_398_representative_DEGs_expression
Genes (1159): A2ML1, AANAT, ABCA13, ABCC2, ABCD2, ACAP1, ACE2, ACHE, ACKR1, ACOD1, ACP7, ACSBG1, ACSL6, ACTL8, ACTN3, ACY3, ADAM12, ADAMDEC1, ADAMTS16, ADCY8, ADD2, ADGRE3, ADGRG5, ADH1B, ADIPOQ, AGT, AGXT, AICDA, AIM2, AKR1B15, ALDH3A1, ALDOB, ALKAL2, ALX1, ALX3, AMN, AMTN, ANK1, ANKLE1, ANTXRL, AOAH, APELA, APLP1, APOA1, APOBEC3A, AQP2, ARHGAP36, ARHGAP9, ARL9, ARPP21, ARRDC5, ARSF, ART3, ART4, ASB2, ASCL1, ASPHD1, ASPN, ATG9B, ATOH7, ATP12A, ATP1A2, ATP1A3, ATP2B2, ATP2B3, ATRNL1, B3GALT2, B4GALNT2, BAIAP2L2, BANK1, BARX1, BATF2, BCAN, BCHE, BCL11B, BCL2A1, BEND4, BFSP2, BGLAP, BHLHE22, BLACAT1, BLK, BMP5, BNC1, BPIFB2, BRINP2, BRSK2, BSND, BTLA, BTN1A1, C11orf21, C11orf86, C12orf56, C16orf54, C1QA, C1QL1, C1QL2, C1QL4, C1orf105, C1orf167, C2CD4A, C4BPA, C6, C6orf15, C7, C8G, C8orf34, CA4, CA6, CA9, CABP7, CACNA1B, CADPS, CALHM6, CALY, CAMK2N2, CAMKV, CAPN6, CARD11, CARMIL2, CARTPT, CASP5, CATSPERQ, CCDC141, CCDC196, CCDC88B, CCER2, CCKAR, CCKBR, CCL13, CCL17, CCL18, CCL19, CCL21, CCL24, CCL25, CCL5, CCL7, CCNE1, CCR2, CCR4, CCR5, CCR7, CD163, CD19, CD1B, CD1C, CD1E, CD2, CD200R1, CD207, CD209, CD226, CD244, CD247, CD27, CD28, CD37, CD38, CD3D, CD3E, CD3G, CD40LG, CD48, CD5, CD52, CD53, CD6, CD69, CD7, CD72, CD79A, CD79B, CD8A, CD8B, CD96, CDCA7, CDH15, CDH19, CDH2, CDH4, CDHR1, CDHR5, CDK5R2, CDKN2A, CEACAM16, CEACAM4, CEACAM5, CEL, CELF3, CELF4, CEP295NL, CERS1, CERS3, CES1, CFAP95, CFP, CGA, CHD5, CHGA, CHGB, CHIT1, CHODL, CHRDL2, CHRNA4, CHRNA9, CHRNB2, CHST4, CIDEC, CIITA, CILP, CIMAP1D, CIMIP2C, CKB, CKM, CLCA2, CLDN10, CLDN16, CLDN18, CLDN6, CLDN9, CLEC10A, CLEC17A, CLEC2L, CLEC4C, CLEC4D, CLEC4E, CLEC6A, CLNK, CLVS2, CMKLR2, CMTM5, CNGA2, CNNM1, CNR2, COCH, COL10A1, COL11A1, COL11A2, COL12A1, COL14A1, COL19A1, COL1A2, COL22A1, COL26A1, COL2A1, COL3A1, COL5A2, COL9A1, COL9A3, CORIN, CORO1A, COX6A2, CPA4, CPB1, CPB2, CPLX2, CR1, CR1L, CR2, CRABP1, CREB3L3, CRHR1, CRISP2, CRISP3, CRTAM, CRYBA2, CSAG1, CSF2RB, CSF3, CSMD3, CSN3, CST7, CST9, CST9L, CTLA4, CTSE, CTSV, CTSW, CWH43, CXCL1, CXCL10, CXCL11, CXCL5, CXCL9, CXCR1, CXCR3, CXCR5, CXCR6, CXorf65, CYBB, CYP24A1, CYP27C1, CYP2A13, CYP2A6, CYP2A7, CYP2B6, CYP4F2, CYP4F3, CYP8B1, CYTIP, DAZL, DCD, DCHS2, DCN, DCX, DDN, DEFB1, DIO2, DIPK1C, DIRAS2, DISP3, DKK1, DLGAP3, DLK1, DLL3, DLX5, DLX6, DMBT1, DMP1, DMRT1, DMRTA2, DNAJC5B, DNASE1L3, DNER, DOCK2, DOK2, DPT, DPYSL5, DRD2, DSG3, DTHD1, DUSP26, DUSP9, EBI3, ECEL1, ECM2, EDAR, EGFL6, EGFR, ELAVL3, ELF5, EN1, ENHO, ENTREP2, EOMES, EPHA6, EPHA7, EPHA8, EPS8L3, EPYC, ERFE, ERICH5, ETV3L, ETV7, EVI2B, EXOC3L4, EYA1, F13A1, FABP4, FABP6, FABP7, FADS6, FAM131C, FAM135B, FAM153A, FAM181B, FAP, FASLG, FATE1, FBN1, FBN3, FBXO2, FBXW10, FCAMR, FCER2, FCGR3B, FCN1, FCRL1, FCRL2, FCRL3, FCRL5, FCRL6, FCRLA, FCRLB, FDCSP, FERMT1, FGA, FGB, FGD2, FGF10, FGF14, FGF16, FGF19, FGF9, FGFBP1, FGFBP2, FGG, FGL1, FGL2, FOXD3, FOXI3, FOXL2, FOXP3, FPR2, FSD1, FUT7, FXYD7, FYB1, FZD9, GABBR2, GABRA5, GABRB2, GABRG3, GABRP, GABRQ, GAL, GALNT15, GATA5, GBP1, GBP4, GBP5, GBP6, GCGR, GCNT3, GDA, GDAP1L1, GDF5, GDF9, GDNF, GFI1, GFRA3, GFY, GIMAP5, GJB3, GJB6, GLYAT, GNAO1, GNG13, GNG3, GNG4, GNLY, GP1BA, GPC2, GPD1, GPR12, GPR156, GPR171, GPR174, GPR18, GPR25, GPR26, GPR31, GPR37L1, GPR55, GPR88, GPT, GRAP2, GRIA1, GRIA3, GRIK1, GRIN2C, GRK1, GSDMC, GSG1L, GSTA1, GSTM5, GTSF1L, GXYLT2, GZMA, GZMB, GZMH, GZMK, GZMM, H4C3, H4C4, HABP2, HAO2, HAPLN3, HCST, HDC, HEATR9, HEPHL1, HGFAC, HK3, HKDC1, HLA-DOB, HMGA2, HMSD, HMX2, HORMAD1, HOXD13, HPD, HPDL, HR, HRCT1, HRH3, HRK, HS3ST5, HSD11B1, HTR1E, HTR3A, HTR6, IBSP, ICAM3, ICAM5, ICOS, IDO1, IDO2, IFITM5, IFNG, IFNL1, IFNL2, IFNL3, IGF2BP3, IGFBP1, IGLL1, IGLL5, IGSF1, IGSF23, IKZF1, IKZF3, IL10RA, IL12B, IL12RB1, IL12RB2, IL16, IL17C, IL18RAP, IL19, IL1A, IL1R2, IL2, IL20RB, IL21, IL21R, IL2RA, IL2RB, IL2RG, IL36RN, IL4I1, IL6, IL7R, IL9R, INA, INSM1, INSYN2A, IP6K3, IRF4, IRF8, IRX6, ISL2, ITGB7, ITIH2, ITK, ITPRID1, IVL, IYD, JAK3, JCHAIN, JSRP1, KBTBD12, KCNA3, KCNB2, KCNC1, KCNC2, KCNE5, KCNG1, KCNH2, KCNH6, KCNJ10, KCNJ9, KCNK12, KCNK3, KCNK5, KCNK7, KCNN4, KCNQ2, KCNQ4, KCNS1, KCNU1, KCTD14, KIF1A, KIR2DL3, KIR2DL4, KIR3DL1, KIR3DL2, KIRREL2, KIRREL3, KISS1, KLHDC7B, KLHL34, KLHL6, KLK14, KLK2, KLK3, KLK6, KLK8, KLRB1, KLRC1, KLRD1, KLRK1, KRT1, KRT10, KRT12, KRT13, KRT16, KRT2, KRT24, KRT33A, KRT4, KRT6A, KRT6B, KRT6C, KRT77, KRT78, KRT79, KRT81, KRT83, KRT9, KRTDAP, LACRT, LAG3, LAIR2, LAMP3, LAX1, LCK, LCN2, LCNL1, LCT, LEFTY1, LEMD1, LEP, LGALS2, LGALS7B, LGI3, LHFPL4, LHX2, LHX8, LHX9, LILRA4, LILRB5, LIMD2, LIX1, LMO1, LPO, LRP1B, LRRC15, LRRN4, LRTM2, LTA, LTB, LUM, LUZP2, LY6D, LY9, LYZ, MAGEA11, MAGEA12, MAGEA3, MAGEA4, MAGEA6, MAGEB1, MAGEB4, MAGEC1, MAGEC2, MAL, MAP4K1, MAP7D2, MAPK4, MARCHF11, MARCO, MAST1, MAT1A, MATK, MATN1, MATN4, MEI1, MELTF, MEP1A, MEPE, MGAM, MGAM2, MGAT5B, MLC1, MMP1, MMP12, MMP13, MMP20, MMP3, MMP7, MMP8, MMP9, MPEG1, MPPED1, MRAP, MROH2A, MS4A1, MSLN, MT1H, MT3, MUC2, MUC21, MUC4, MUC5AC, MUC6, MUC7, MYBL2, MYBPC3, MYEOV, MYH1, MYH2, MYH4, MYH7, MYO1G, MYO3B, MYOC, MYOM2, MYPN, MYT1, MZB1, NAT16, NCAN, NCF1, NCKAP1L, NCR1, NCR3, NECAB1, NETO1, NEUROG2, NGB, NIBAN3, NKG7, NLRP5, NLRP7, NMU, NOL4, NOTUM, NPFFR1, NPTX1, NPW, NR0B1, NR2E1, NRAP, NRK, NRTN, NRXN1, NSG2, NT5DC4, NTS, NTSR1, NTSR2, NUGGC, NWD1, NXPH1, OBP2A, OBP2B, ODAM, OGDHL, OLAH, OLFM3, OLFM4, OLIG1, OMD, OOEP, OPCML, OPRD1, OPRPN, OR2I1, ORM1, ORM2, OTOF, OVCH1, OXER1, P2RX1, P2RX5, P2RY10, P2RY8, PADI1, PADI3, PADI4, PAEP, PAH, PANX2, PARP15, PATL2, PAX5, PCARE, PCDH10, PCDH11X, PCDH8, PCP4, PCP4L1, PCSK1, PCSK1N, PCSK2, PDCD1, PDCD1LG2, PDIA2, PEG3, PENK, PGBD5, PGC, PGLYRP4, PGPEP1L, PHF21B, PHGR1, PHKG1, PI15, PI16, PI3, PIF1, PIK3CG, PKP1, PLA2G2D, PLA2G4E, PLAC8, PLEK, PLIN1, PLIN4, PLK5, PLN, PLP1, PNMA3, PNMT, PNOC, POMC, POPDC3, POTEJ, POU2AF1, POU3F1, POU3F2, POU3F3, POU4F1, POU5F1, PPP1R14C, PRDM13, PRF1, PRKCB, PRKCQ, PRMT8, PROK1, PROM1, PRR18, PRR4, PRSS1, PRSS12, PRSS3, PRSS33, PRSS35, PRTN3, PSG9, PSMB9, PSORS1C2, PSTPIP1, PTCRA, PTGDS, PTGER1, PTPN7, PTPRC, PTPRQ, PTX3, PVALB, PYHIN1, PZP, QRFPR, RAD21L1, RAET1L, RAPSN, RARRES1, RASAL3, RASGEF1C, RASGRP2, RASL10B, RASSF4, RBFOX3, RCOR2, RFPL4B, RGR, RGS20, RHCG, RHEX, RIPOR2, RLN2, RNF182, RNF222, ROS1, RPL3L, RPRM, RSPO4, RTBDN, RTL9, RTP5, RUFY4, RUNDC3A, RUNX3, RYR1, S100A12, S100A2, S100A7A, S100A8, S100A9, S100G, S1PR4, SACK1A, SAMD3, SASH3, SBSN, SCEL, SCG2, SCG3, SCGB2A1, SCGB3A1, SCGB3A2, SCGN, SCIMP, SCML4, SCN2B, SCN7A, SCRG1, SCRT1, SCX, SDR9C7, SEC14L4, SELL, SEPTIN1, SEPTIN3, SERPINA6, SERPINB2, SERPINB3, SERPINB7, SEZ6L, SFRP4, SFRP5, SH2D1A, SH2D1B, SH2D2A, SH3GL2, SH3GL3, SHD, SHH, SHISA3, SHISA7, SHISA8, SIAH3, SIGLEC12, SIM1, SIRPB1, SIRPG, SIT1, SLA2, SLAMF1, SLAMF6, SLAMF7, SLAMF8, SLC15A1, SLC18A1, SLC1A6, SLC22A3, SLC22A31, SLC24A2, SLC26A3, SLC26A9, SLC27A2, SLC28A1, SLC2A14, SLC34A2, SLC3A1, SLC4A10, SLC4A4, SLC5A7, SLC5A8, SLC6A14, SLC6A15, SLC6A2, SLC8A2, SLCO1A2, SLCO5A1, SLFN12L, SLIT1, SLITRK1, SLITRK3, SLURP1, SMCO3, SMIM32, SMIM45, SMOC1, SMPX, SMR3B, SMTNL1, SMTNL2, SNAP25, SNX20, SOCS1, SOHLH1, SOX2, SOX8, SP140, SPANXB1, SPDYC, SPHKAP, SPIB, SPIN2A, SPINK5, SPN, SPOCK1, SPOCK2, SPRR1A, SPRR1B, SPRR3, SRSF12, SSTR1, SSTR3, SSTR5, ST6GAL2, STAP1, STAT4, STMN4, STRA8, SULT1B1, SULT1E1, SVOP, SYCP1, SYN1, SYNDIG1, SYP, SYT10, SYT4, SYT8, TAFA1, TAFA3, TAFA4, TAGLN3, TAP1, TAT, TBC1D10C, TBC1D3B, TBC1D3D, TBC1D3E, TBR1, TBX21, TCEAL2, TCL1A, TCL1B, TERT, TESPA1, TEX101, TEX14, TEX15, TFCP2L1, TFEC, TFF2, TFR2, THEMIS, TIFAB, TIGIT, TIMD4, TKTL1, TLR10, TLR7, TLR8, TLX1, TLX3, TM4SF4, TMC8, TMCC2, TMEM145, TMEM150B, TMEM151A, TMEM171, TMEM179, TMEM213, TMEM52, TMEM74, TMEM82, TMIGD2, TMPRSS11E, TMPRSS5, TMSB15A, TNFRSF13B, TNFRSF13C, TNFRSF17, TNFRSF18, TNFRSF8, TNFRSF9, TNFSF11, TNFSF14, TNIP3, TNNT2, TOX, TPSD1, TRABD2A, TRAF3IP3, TRAT1, TREML2, TRH, TRIM55, TRIM67, TRIM71, TRIML2, TRPM5, TRPM8, TTC24, TTYH1, TUBA3C, TUBB2B, TUNAR, TXK, TYRP1, UBASH3A, UBD, UGT8, UNC13A, UNC93A, UPK1B, UPK3B, USH1C, USH1G, UTS2, VCAN, VGLL1, VIL1, VMO1, VPREB3, VSTM5, VTCN1, VTN, VXN, WAS, WDFY4, WDR72, WIF1, WNT10A, WNT3A, WNT6, WNT7A, WT1, XCL1, XCL2, XCR1, XIRP1, XKR7, ZAP70, ZBED2, ZBP1, ZBTB32, ZBTB8B, ZC3H12D, ZFR2, ZIC1, ZIC3, ZIC4, ZIM2, ZNF280A, ZNF488, ZNF683, ZNF80, ZNF831, ZPLD1

Column: Table_1.xlsx-Supplementary_File_4-Unnamed_3
Genes (394): A2ML1, ABCA13, ABCD2, ACE2, ACKR1, ADAM12, ADD2, ADGRG5, ADH1B, ADIPOQ, AKR1B15, ALKAL2, ANKLE1, AOAH, ARHGAP9, ART3, ASB2, ASCL1, ATOH7, ATP1A2, ATRNL1, B4GALNT2, BANK1, BCL11B, BCL2A1, BEND4, BGLAP, BHLHE22, BLACAT1, BNC1, BPIFB2, C11orf21, C11orf86, C12orf56, C16orf54, C1QL2, C2CD4A, C4BPA, C6, C6orf15, C7, CA4, CA6, CA9, CABP7, CAPN6, CCL13, CCL17, CCL18, CCL19, CCL21, CCL24, CCL5, CCNE1, CCR2, CCR5, CD1B, CD1C, CD1E, CD200R1, CD207, CD244, CD247, CD37, CD38, CD3D, CD3G, CD40LG, CD48, CD5, CD52, CD6, CD69, CD79B, CD8A, CDCA7, CDH19, CDHR1, CDKN2A, CEACAM5, CERS1, CES1, CFP, CHIT1, CHODL, CIDEC, CIITA, CILP, CLEC10A, CLEC6A, CMKLR2, CMTM5, COL14A1, COL2A1, COL5A2, CORIN, CPA4, CPB2, CR1, CR1L, CR2, CRHR1, CRISP3, CSF2RB, CSN3, CST9, CTSV, CTSW, CWH43, CXCL1, CXCL5, CXCR6, CYP27C1, CYP2A6, DCN, DEFB1, DIPK1C, DLX5, DMRT1, DOCK2, DOK2, DPT, DSG3, DTHD1, ECM2, EDAR, EGFR, ELF5, EN1, ENHO, EOMES, EPS8L3, ETV3L, FABP4, FABP7, FBXW10, FCRL6, FCRLA, FDCSP, FERMT1, FGF10, FGF16, FGFBP2, FGL2, FPR2, FZD9, GABBR2, GABRP, GAL, GALNT15, GBP5, GDF5, GFRA3, GIMAP5, GJB3, GLYAT, GNLY, GPD1, GPR12, GPR156, GPR55, GRAP2, GRIA1, GSDMC, GSTM5, GXYLT2, GZMB, HABP2, HAPLN3, HCST, HDC, HK3, HLA-DOB, HORMAD1, HPDL, HR, HRCT1, HRK, HSD11B1, ICAM3, ICAM5, ICOS, IFNG, IGSF23, IL12RB2, IL16, IL18RAP, IL1R2, IL6, IL7R, IL9R, INA, INSYN2A, IRF4, IRF8, IRX6, ITIH2, ITPRID1, JAK3, KCNA3, KCNC2, KCNK12, KCNK5, KCNN4, KCNQ4, KCNS1, KIRREL2, KLK2, KLK3, KLK6, KLK8, KLRB1, KLRC1, KRT1, KRT16, KRT24, KRT6B, KRT77, KRT78, KRT81, KRT83, LCK, LCN2, LCT, LEMD1, LEP, LGALS2, LGALS7B, LILRB5, LPO, LRRC15, LUM, LUZP2, LY6D, LY9, MAGEA6, MARCO, MAST1, MATN4, MEI1, MELTF, MGAM2, MLC1, MMP13, MMP20, MMP3, MMP7, MRAP, MS4A1, MSLN, MUC2, MYBL2, MYEOV, MYH1, MYOC, MYT1, MZB1, NCKAP1L, NCR1, NCR3, NKX1-2, NPFFR1, NR2E1, NRK, NRTN, NT5DC4, NWD1, OBP2B, ODAM, OLAH, OMD, ORM2, P2RX1, P2RY8, PCARE, PDCD1, PDCD1LG2, PGBD5, PGLYRP4, PHGR1, PHKG1, PI16, PI3, PIF1, PLAC8, PLIN1, PLIN4, PLP1, PNOC, POU4F1, POU5F1, PPP1R14C, PRF1, PRKCB, PRKCQ, PROM1, PRSS12, PRSS33, PRSS35, PSORS1C2, PSTPIP1, PTGDS, PTPN7, PTX3, PVALB, RAET1L, RARRES1, RASGEF1C, RASGRP2, RCOR2, RFPL4B, RGR, RNF222, RUFY4, RUNX3, S100A8, S1PR4, SAMD3, SASH3, SBSN, SCEL, SCGN, SCN2B, SCN7A, SCRG1, SEC14L4, SEPTIN1, SFRP4, SHISA3, SIRPB1, SLA2, SLAMF1, SLC15A1, SLC22A3, SLC24A2, SLC26A3, SLC26A9, SLC27A2, SLC2A14, SLC34A2, SLC5A7, SLC6A14, SLC6A2, SMIM45, SMOC1, SMTNL2, SOX8, SPHKAP, SPIB, SPN, SPOCK2, SRSF12, SULT1B1, SYN1, SYP, TAP1, TBC1D10C, TBX21, TCL1B, TESPA1, TFCP2L1, THEMIS, TIFAB, TLR7, TLX1, TLX3, TMCC2, TMEM150B, TMIGD2, TMPRSS11E, TNFRSF13B, TNFRSF17, TNFRSF8, TNFRSF9, TNIP3, TRABD2A, TREML2, TRIML2, TTYH1, TUBA3C, TUBB2B, UBASH3A, UGT8, VGLL1, VPREB3, VSTM5, VTCN1, WDFY4, WIF1, WNT10A, WNT6, ZBTB32, ZIC1, ZIC4

Column: Table_1.xlsx-Supplementary_File_7-Supplementary_File_7_The_somatic_gene_alteration_between_high_and_low_ICI_group_with_TCGA-BRCA_cohort
Genes (122): ABCA3, ABCA7, ABCC8, ADGRE2, AHCTF1, AHNAK, AMER1, ANKAR, ANKRD17, ANKRD36C, ANPEP, ARAP3, ATP13A3, BCAN, BRINP3, CAPN2, CAPN6, CBLB, CECR2, CELF2, CELSR3, CEP162, CHRNB2, CNTROB, CSF2RB, CYP26B1, CYP4F11, DGCR2, DNAH8, DOCK4, DYNC1H1, EDAR, EFCAB6, EPS15, ERCC6, ETS2, FBXW7, FER1L5, FGD2, FLNA, GALNTL5, GATA3, GNPTAB, GOLGB1, HEATR5A, HPS3, ITGAL, ITPR3, KIF4A, KLHL13, LILRA1, LNX1, LONRF2, LRTM3, MAP3K1, MDC1, MKS1, MORN1, MUC17, MYBL1, MYO7B, MYOM2, NBAS, NELL1, NFE2L1, NFKB2, NLRC5, NOTCH1, OR4C15, OR5H1, PAPPA2, PARP15, PCDHA13, PER2, PIK3C2G, PPARGC1A, PPFIA1, PPM1E, PROS1, PROSER1, PSD2, PSMD1, PUM1, RAI2, RARS1, REC8, SEC23B, SLC39A12, SLC6A6, SPAM1, SPG11, SRPRA, STAB1, STK31, SVIL, SYN1, SYNE2, TBC1D5, TEX2, TMEM132B, TNR, TNRC6B, TNXB, TP53, TRIM77, TRO, TTN, TUBGCP6, TYRP1, UNC79, USP13, USP36, VPS13C, WDR87, XIRP2, XKR4, ZCWPW1, ZEB1, ZNF251, ZNF587, ZNF619, ZSWIM4
